Paper: PMC12716302
Gene lists read by software from the paper's tables and supplementary files (Rummagene). Names were converted to human gene symbols, whatever the organism studied; row order is not kept.

Column: EPI4-10-1966.nxml-TABLE_1-Protein; EPI4-10-1966-s001.xlsx-Table_S23-Table_S23_Drug_Gene_Interactions_from_DGIdb_for_Candidate_Proteins
Genes (7): PCBD1 GM2A ACVRL1 NAAA NCF1 CD300C CRABP2

Column: EPI4-10-1966-s001.xlsx-Table_S17-Table_S17_Results_of_SMR_and_HEIDI_Analyses_for_Candidate_Proteins_associated_with_Epilepsy_Phenotypes; EPI4-10-1966-s001.xlsx-Table_S17-Unnamed_2
Genes (13): NCF1 EPHA5 CD300C ACVRL1 GM2A AMY2B PLAT PCBD1 CRABP2 NAAA MYOM2 PSG4 F2

Column: EPI4-10-1966-s001.xlsx-Table_S18-Table_S18_Assessment_of_Shared_Causal_Variants_between_protein_QTLs_and_Epilepsy_Risk_Loci_via_Colocalization_Analysis
Genes (11): NCF1 ACVRL1 EPHA5 F2 MYOM2 GM2A NAAA CRABP2 PLAT CD300C AMY2B

Column: EPI4-10-1966-s001.xlsx-Table_S19-Table_S19_Results_of_Mendelian_Randomization_Analyses_for_the_Causal_Effects_of_Genetically_Predicted_Gene_Expression_on_Epilepsy_Phenotypes; EPI4-10-1966-s001.xlsx-Table_S19-Unnamed_3
Genes (14): PSMB4 PLAT CD300C PXDN SRGN NCF1 PCBD1 AKR1A1 ACVRL1 CREB3L4 GM2A MYOM2 AMY2B CRABP2

Column: EPI4-10-1966-s001.xlsx-Table_S20-Table_S20_Results_of_SMR_and_HEIDI_Analyses_for_Candidate_Genes_associated_with_Epilepsy_Phenotypes; EPI4-10-1966-s001.xlsx-Table_S20-Unnamed_2; EPI4-10-1966-s001.xlsx-Table_S21-Table_S21_Assessment_of_Shared_Causal_Variants_between_Gene_Expression_QTLs_and_Epilepsy_Risk_Loci_via_Colocalization_Analysis
Genes (15): PSMB4 ACVRL1 PLAT CREB3L4 CRABP2 NCF1 GM2A PXDN PCBD1 MYOM2 SRGN AKR1A1 NAAA CD300C AMY2B

Column: EPI4-10-1966-s001.xlsx-Table_S24-Table_S24_Chemical_Protein_Interactions_from_STITCH_for_Candidate_Proteins
Genes (33): NAAA ACVRL1 DAGLB CCND3 CD300C VAC14 HPSE2 ACVR2A ENG HEXA NBR1 DECR1 NCF1 ACVR2B NOXA1 RARS1 GLB1 AKT1 NCF2 UBC ALDH1A1 PRKCA GM2A LILRB2 CRABP2 PCBD1 TGFBR2 HNF1A PAH LAMP2 CYBA FKBP1A QDPR
